Source: Rummagene, which extracts columns of genes from supplementary tables. Genes are given as human symbols even where the study used another organism, and not in the table's order.

Genes (5): METTL3, METTL14, WTAP, VIRMA, METTL4
Column: BCO2-2-402-s001.docx-4-Cancer_specific_survival_PCR_cohort; BCO2-2-402-s001.docx-5-Overall_survival_PCR_cohort
Caption: uropathologist and classified according to the WHO classification of 2009. See Supporting Information Table **S1**  Supplementary Material  Click here for additional data file

Paper: PMC8988738
